Gene lists read by software from the paper's tables and supplementary files (Rummagene). Names were converted to human gene symbols, whatever the organism studied; row order is not kept.

Genes (346): ELF2, ARHGEF28, EEF1AKMT1, ATP9A, SCAMP1, GSK3B, FCHSD2, CDC42BPB, ZCCHC2, CPT1A, TRRAP, EPHB4, ATAD2B, PABPC1, RREB1, UGP2, TC2N, TMPO, KLHL2, EPS15, PAIP2, TBC1D31, BUD23, KDM4C, DNAI4, BCAS3, UBE2R2, CDK13, POLR2A, FCHO2, CRKL, G3BP1, USP10, ZNF398, TRMT2B, ATXN7, LRBA, SPIDR, IGF1R, PHKB, SAMD4A, ATXN2, RNF19B, PHC3, PSEN1, ZSWIM6, RARS1, TEX2, MBOAT2, LARP4B, PARD3, ZNF652, CBFA2T2, YAF2, DNMT3B, BAZ1B, CDYL2, PTDSS1, ERBIN, MED12L, KPNB1, SCFD1, WDR37, USP32, LDLRAD3, GUSB, ARHGAP12, TBC1D30, CCNB1, PTP4A2, DROSHA, ATAD1, FOXP1, CORO1C, AAGAB, GLE1, GABPB1, PIKFYVE, PPM1D, PRRC2B, CRIM1, PRELID2, ASAP1, CARNMT1, ZNF680, EYA3, CNTROB, VPS50, NPEPPS, FOXJ3, REPS1, N4BP2L2, C6orf136, ICA1, ZMYM4, CRCP, DGKE, POMT1, VAPA, CREBBP, PSMA7, MAD1L1, TMCC1, ARHGAP32, SRCAP, RERE, GNB1, RCL1, PAK2, P4HB, EPB41L5, NFATC3, DHX33, KMT2C, SCMH1, EZH2, NDUFS1, SRBD1, ESRP1, TPST1, GLIS2, SLC38A1, STARD10, TSPAN15, LMF1, SLC35A3, PIP5K1C, TCF25, CLASP1, TANC2, ADARB1, UBE3A, SNX25, NDUFB2, UBA2, AFF4, ATAD2, PSD3, CLIP1, NQO1, ENGASE, SEC24B, STAU2, UBE2G1, KMT2E, SETD3, CCT2, FAM13B, EIF3H, WWC3, PHIP, GALK2, NCOA3, MBTD1, KIF2C, SEC11A, VPS13B, ZNF462, KIF24, MASTL, LAPTM4B, TNPO3, ATXN10, ZC3HC1, FNDC3B, HTT, YWHAE, PDPK1, RANBP17, TTC28, FAM120A, AXIN1, PRUNE1, PFKP, DTWD2, NFX1, FKBP8, SKA3, ERGIC1, ZGRF1, RHOBTB3, ESYT2, SCYL2, TULP4, ARPC1B, MYOF, TNPO1, NACC2, TMEM181, HIPK3, TIAM1, UHRF2, GRHL2, ESR1, HNRNPC, CTBP2, ARMC8, CAMSAP1, SPAG9, UIMC1, GANAB, TRPM7, SLC45A4, ZNF124, COA1, DIP2C, CDK17, RSL1D1, TMEM165, DMXL1, TM7SF3, ME1, OGDH, BRF1, ZNF236, PPP1CB, PPP6R3, TMEM184B, SPPL3, EXOC6B, GAPVD1, ABCA3, BMPR2, RPA1, CCDC134, LMBR1, UBQLN1, DLG1, ZNF292, FARSA, AP4E1, ZNF148, CUX1, MRRF, TMEM245, LZIC, AMBRA1, RAB7A, IPO11, GNAQ, PTK2, AFF1, MTO1, GCN1, RTN4, RSRC1, FOCAD, SPECC1, DNAJC5, RPS5, BANP, AMD1, GRAMD4, ZMYND11, PICALM, RPAP2, ISOC1, BTBD10, NOM1, DOP1B, USP42, PDS5A, TRPC1, FOXK2, CLK1, SPATA13, ZFHX3, ZKSCAN1, R3HDM1, FAM53B, SENP6, SCLT1, WDPCP, THSD4, ATP6V0A1, GRHPR, RNF10, CSNK1G3, NFKB1, PPP1R13B, MID2, RASA2, METTL3, GSE1, UBAP2, EEFSEC, PREX1, VMP1, FBXO7, MED13, MYO9B, PDS5B, DHX34, RNF13, EMSY, SLC39A8, MCM3, TBCD, TRIM37, CDK14, TBC1D1, BRIP1, DYNC1H1, PUS7, SNX5, RLF, APPBP2, ZBTB46, EDC3, HUWE1, TRAPPC9, CLEC16A, HPCAL1, RACGAP1, TRIM33, LRP5, LDLR, SEC31A, NDRG3, ABHD2, USP25, UCK2, SLC9A7, MAPK9, CDYL, MYBL2, PUM1, CEP72, STX6, NMRAL1, CAMLG, GFRA1, KLHDC4, FANCL, MAN2A1, PAN3, ZNF362, ARHGAP10, PIK3R1, WDR20, HROB, URI1, THADA, DCUN1D4, NECTIN3, FNBP4
Column: 41467_2022_30183_MOESM9_ESM.xlsx-Figure_3f_Suppl_Fig_7c-e-Unnamed_2

Genes (1737): ST14, CDH3, ITM2B, IQCK, PELP1, PLEKHO2, RGL3, PPM1D, IGF1R, CSNK1G3, DCP1A, MRTFA, FNTA, FAM20B, ATP8B2, MYO9A, PTK2, TFE3, POM121C, CCDC134, UBE2C, ZNF462, CCSER2, FGD6, RAPGEF5, STK39, ZMYM5, FADS1, SHMT1, HIPK3, ZFX, TFDP1, MYO1E, AP4M1, GNAS, TANGO6, MPHOSPH9, KDM2B, TOM1L2, TMEM44, SLC25A13, XRCC5, ANXA4, VPS11, BLTP3A, MGA, YTHDF2, C1orf116, MORF4L2, FERMT2, DAZAP2, CHD6, FUS, SFXN1, TBC1D14, SBNO1, RNF19B, ATG7, KDELR2, CTCF, BNIP2, RERE, SLC10A7, GLRX3, MSI2, ARHGEF12, VDR, CNTROB, SRP72, GIGYF1, IFT46, PIGV, EXOC5, ATP9A, FAM168B, ESR1, LRCH3, TMEM120B, PIK3R1, ZNF133, ARHGEF10L, NUP153, CNOT1, EYA3, BABAM1, MRPL35, VANGL1, SEC23A, PHF20, MLLT3, RNF216, ALG8, ERGIC1, PPIL2, UBQLN1, NEDD9, ILF2, LRCH1, ZNF516, BBS9, USP15, CEP350, USP48, DEPDC5, KMT2C, PRR14L, TPST2, AGFG1, RIC8B, PRIM1, YEATS2, EIF2A, DARS2, CNOT6, TRPM7, NOL10, MLLT10, NF2, PPP6R2, RAPGEF1, AGO2, PRDM4, SLC44A2, ZBTB40, ACSF3, DLG1, RPN1, CREM, SFMBT1, MKLN1, ARHGEF19, GTF3C1, GRAMD4, RPAP2, RIMKLB, DCBLD2, MBNL1, JADE3, DYNC1H1, N4BP2L2, E2F3, SMYD2, ARHGAP35, LRP11, NFX1, EIF4B, DBP, SMARCC1, SEMA4A, PRKDC, BCAR3, UBE2I, TRPS1, SPRED2, LIMK1, SOS2, PSMD4, RMND1, CCZ1B, PAPSS1, SIPA1L1, TKT, DCAF1, UBXN2A, ATOSA, YAF2, MRPL42, ANAPC7, RREB1, RNF111, RNF152, CMTM4, RALGAPA2, ENTPD6, MED12L, ACACA, COLGALT1, DHPS, PHF3, ZNF706, MROH1, SRGAP1, UBR5, RPS6KC1, NCAPD3, HSDL2, SMYD3, ZFHX3, CARF, DPAGT1, SPIDR, ATAD2, UBE2G2, SYDE2, SCD, SPG11, USP11, SLC25A30, XPNPEP3, POLL, ZFAND3, NDUFAF6, CABLES1, ECSIT, SLMAP, FAR2, EIF3I, MAPK8, TAMM41, PNN, APPBP2, PCGF3, STIL, SIDT1, ATG13, PIP5K1C, PHIP, EDA2R, PIGT, RANBP17, FNDC3A, FOXP1, MPRIP, AGK, POM121, ANO6, PTPRA, ASPSCR1, DOCK1, RNF170, ATIC, PLPP1, EEF2K, RPRD1B, USP36, NOC3L, MACF1, NECTIN3, EIF4E3, CAST, VPS13A, NUP50, RBSN, NAGLU, SMG1, TTC7B, MYO5A, SEC11A, LHPP, PACS2, SETDB1, OBSL1, RABEPK, RABGGTA, MTG1, RABGEF1, PHF2, SCAF8, POLR1E, TRAPPC9, PDSS1, UBR3, NPTN, CACUL1, UBE3D, RMND5A, ITPK1, PTP4A2, AHI1, SLC25A16, NIPBL, DHTKD1, VMP1, GLIS3, PMS1, GEMIN5, PARD3, FUT8, C2CD3, NUP214, SLC39A8, SOX13, CCAR1, ETF1, TANC2, ORC5, OXR1, AP1G1, MBOAT2, ABR, RBMS2, FOXK1, BABAM2, FCSK, TAF1, ARHGAP5, NACC2, PARN, RETSAT, AARS1, PGAP3, UBAC2, GSK3B, LLGL2, ABCC1, AHRR, ENGASE, LYSMD1, TDRD3, COPS3, NDST1, BPTF, XYLT1, WDR37, KIF22, NSUN2, FBXW8, DCUN1D4, FBXL4, PLXDC2, MOB1A, KAT7, SEC63, CNOT9, AKT2, WASF2, SENP1, HIBADH, USP30, RUNX2, LTBP1, TMEM181, LRWD1, ZNF207, DAGLB, MYH10, PDIA5, LIG1, GIN1, KITLG, TMEM165, DHX34, UBE3A, AKAP10, NOP14, PBRM1, MPZL1, UTP4, LPAR3, ORC4, KPNA6, DCAF5, SAE1, TRAF3, MLLT1, SUGP1, SFXN5, CHFR, PDPK1, ZFR, NFATC1, INTS10, ADCY1, ACTR6, ANKS6, RMDN1, KIF1B, BRCA1, LSM14A, MASTL, GMPS, EIF4ENIF1, ZMYND11, MCF2L, FOXK2, SMAD2, PKP4, FLNA, FOXN2, LAMC1, ELP2, ASCC2, LATS2, MVK, PRELID2, FANCD2, PIK3C2B, TTPAL, RBM17, CTC1, SNX25, KLHL2, HIPK2, WDHD1, MAPKAP1, MAPK8IP3, FARSA, SPATS2L, EMC1, PSEN2, ASB1, CDC42BPA, FGF12, HP1BP3, TENT2, SEC24A, ATAD1, SMAD5, PHC3, KRABD4, HROB, DDA1, NFIC, ECE1, ARMC9, ZBTB46, RALGPS1, UCHL3, HPS4, TIMMDC1, ZCCHC8, NCAPH, HMGCL, RC3H1, GALNT2, SLC35D2, STK3, ZC2HC1A, PEAK1, AAGAB, FRMD4A, EIF4G3, L2HGDH, RBBP8, ZNF7, GPATCH1, TMCC1, DNM2, DENND4B, ALKBH1, GSR, GSTCD, PISD, ARHGAP1, SORT1, TRIP12, PACS1, RABGAP1L, ESRP1, AGAP1, SPG7, ERCC6L2, CCNE2, DNMBP, ZNF346, CADPS2, MEIS1, BTBD7, NCOA6, INTS12, VPS35L, SLC12A2, DNA2, CNOT4, ARPC2, ITSN1, USP22, SULF2, PDE8A, RGS3, TM9SF2, ARHGEF28, PMPCB, UBA2, DPYD, DEPDC1B, SPATA13, KDM2A, TBC1D22A, GPRC5A, RFX2, CNNM4, NRCAM, RGS6, UBE2E2, UBAP2, R3HDM1, SKA3, PLXND1, ATP6V0A1, MTDH, HSPA4, SIMC1, LARS1, CORO2A, IL20RB, APBB2, KDM1A, SLC66A3, PKN2, POLR3C, TBC1D2B, APP, ADARB1, PCMT1, GTF2H2, INVS, PDS5B, SUOX, OPTN, BLTP3B, UBA52, CCDC90B, ADCY7, PGAP6, NAGPA, EDC3, CCAR2, LMBR1, GGA1, CCNF, AP1B1, WDR41, SUZ12, DIP2A, FLVCR1, MED1, STRBP, HDAC8, FBXO24, FBXO7, PTPN9, ARNT, POLQ, TFAP4, EFL1, CDK17, KDM5A, PPFIA1, CHIC1, UBE2D2, ZGRF1, TUBGCP3, EMC3, SNTB2, RFWD3, BRWD1, PEX1, FAM53B, INO80, HECTD4, COG7, LARP4, CDC42BPB, MYO9B, MAD1L1, DNM1, POC1A, FNBP1, RASGRP1, CAMSAP1, ACER2, MRPL4, SCLT1, UBR2, MYO5B, UNC13B, OSBPL9, ABAT, CHD7, CNOT11, TMEM135, RRM2, TBC1D31, PSMD11, HOMER1, SUSD1, PIP5K1A, ARHGAP29, EED, ATXN2, TPST1, BRCA2, MED13, TRERF1, SRCAP, NUP160, BRAF, VPS50, SMARCC2, PIK3CB, AGTPBP1, MICAL1, MAP4, SUCO, EIF3D, SNX7, OGDH, ANKMY1, ERCC1, MYO10, PGS1, LIN54, TM7SF2, EHD1, FKBP8, AP4E1, SPAG5, POLR2E, NFIB, SENP6, MIDEAS, ANKRD46, STON2, CNKSR3, NCOA3, GON4L, CSNK1A1, EFEMP1, GCN1, OSBPL2, ANKLE2, MED14, HUWE1, RPS6KB1, CDK13, SCAI, AMOTL1, TBCE, SHKBP1, ACAP2, OTULIN, CEP43, IBTK, CHD9, NBAS, SRPK2, STXBP5, ZCCHC2, MTCH2, KIAA1328, SAP130, KIF2C, BCL7A, KANSL1, PBX3, CHD2, SPICE1, CYRIB, ARHGEF11, MOCOS, CASZ1, SLC7A6, CDC25C, DDX52, FLVCR2, SND1, CLEC16A, POLR2A, GFRA3, MBTD1, COL26A1, SAMD4A, TCF25, FBH1, IQGAP1, AMMECR1L, GTF2IRD1, SYNGR1, TMEM138, SCMH1, PPP2CA, MAPKAPK5, DGKE, MYO19, FRMD3, YAP1, DDI2, ZFYVE28, MAN2A1, DSCAM, PRDM10, AJAP1, SPECC1, LAPTM4B, TFIP11, TNPO1, MTMR14, SLC31A1, B3GALNT2, UPF2, DYRK1A, PI4KA, GAPVD1, EPS15, ARHGEF7, RAB31, COG3, ATAD2B, FANCL, CEP135, USP10, ZC3HC1, RNF4, ADAP1, BBX, ACACB, SMURF1, TBC1D1, SSBP2, SMURF2, EML1, METTL3, DCLRE1B, MNMIP1, TIAM1, CCDC57, RAD51, NPLOC4, SAXO6, SLC1A5, SREBF2, GFRA1, TOP2A, CSPP1, CEP85, AHDC1, SCFD1, SDHC, FKBP15, ABHD2, TICRR, SETD5, NOL9, SMCHD1, SBNO2, GSE1, BTAF1, DOCK5, GTSE1, TSNARE1, NOTCH2, LSG1, PHLPP2, CCNYL1, ANAPC5, NCOA1, SSR2, ERMP1, TMEM245, TRRAP, SENP7, PSMD7, CLPTM1, RARA, RNF138, PARP4, RDH11, LDLRAD3, AP2A1, FARP2, GARNL3, CSAD, PTDSS1, PANK3, EPB41, EPN2, ZKSCAN1, RAB40C, PCCA, EPHX2, CRLF3, ERBB2, BCL2L13, MEMO1, PATL1, MAP4K4, NDFIP2, SMG6, ANKRD12, PPM1F, PPP3CC, MAP4K3, CERS6, RALY, ABCA3, RNPS1, SLC9D1, ZNRF3, BCL11B, RNFT2, TMEM131L, ATR, ME1, ST3GAL3, ARHGAP39, LRIG2, VPS53, USPL1, CYFIP1, HSCB, NUP205, ASH2L, WDR59, PICALM, LRRC28, COPG1, SUPT16H, KDM4B, AFAP1, ZWILCH, TTLL1, FNBP4, FNIP1, ZFAT, KIF4A, VPS54, BFAR, BACE2, ELOVL1, FIP1L1, DDHD1, AURKA, ATXN10, TYW1B, ZBTB24, SLC26A11, RHOBTB3, TYK2, DROSHA, PTPRU, MVB12B, MCFD2, NUSAP1, LIMS1, WWP1, SH3KBP1, BBS1, AFF4, SLC4A7, UBE2G1, TMTC2, ZSWIM6, UHRF2, ABCD4, PSMB7, PCSK6, ACOT8, DAP3, ATP8B1, FAM171B, BUD23, WDR20, SF3B3, ADD1, TCF7L2, HDAC4, PGAP1, ATP5MC2, TSLIG3C, ALG3, POU2F1, SNX1, GGNBP2, ZNF532, VAPA, ELMO2, TNRC6C, ZNF425, CHST15, CDYL2, BCL7B, ASAP1, RAP1GAP2, NCOR1, METTL15, EXOC2, TPTE, TLE4, USP9X, LDAH, WWP2, CACTIN, KANK2, HK1, HSPG2, GLT8D1, ACSL3, MARF1, TMEM192, NUP98, VPS35, KLC1, NRP1, ASB7, ERI3, GDI2, GSTO2, HEXB, TRPC1, LYPD6, ZP3, TOM1L1, USP54, ATF7IP2, TADA2A, GRIN2D, ZC3H7B, KHDC4, RACGAP1, NEIL3, FARP1, DPY19L4, CTPS1, SDK1, EARS2, MYBL2, SLC38A1, XPO5, EPHA2, RASSF8, ATXN7, PRKAR1B, TRMT11, EFR3A, ZNF341, TBC1D23, METAP2, EVI5, MAML1, EP300, LMTK2, SRD5A3, ARPC1B, MAST2, AFTPH, WDR44, KLHDC4, INTS13, HM13, PPA2, SPIN1, NECTIN1, DNMT1, CDYL, ATF6, FAM193B, EIF3A, PAN3, APPL1, DRAM1, PARP12, STYX, OPHN1, TMEM248, NBEA, PIGU, SOS1, G3BP1, RPS5, AP3B1, SEC24B, ARFGEF2, SPAG9, FAF1, LSR, ACER3, PRP4K, HIRA, SMARCA4, FAM120A, FCHSD2, GREB1, FAM114A1, KIF15, TBC1D8, NUCKS1, FNDC3B, CBL, ZNF841, ACBD6, AURKB, ATXN1, REV3L, PRRC2C, EXOC6B, TXNDC11, RAB11FIP3, KMT2A, ABI2, ARHGAP32, GDAP2, NHSL1, GRM4, WDPCP, RAPH1, CLN3, EIF4H, TMEM38B, DCAF4, JARID2, BTBD10, KLHL8, LETMD1, LDLRAD4, SLC5A6, PITPNM2, USP4, INPP5B, NIBAN2, RPRD2, CREB1, ZDHHC3, ATP13A1, WWOX, ARHGAP10, RBBP7, ANKIB1, PDK1, CEP128, RBM33, VTI1A, CRCP, NT5C3B, FAM120B, CHCHD6, ZNF276, VPS33B, DZANK1, RSL1D1, THAP4, SLC23A2, GOSR1, IFT38, PPFIBP2, RANBP9, GNB1, RPN2, SLC1A4, ADAMTS17, SETD2, UIMC1, GAREM1, ME2, PKN3, PAPOLA, ALKBH5, DUSP5, FBL, SNX27, USHBP1, LAMA5, HPCAL1, PRUNE1, PTPN4, SS18, ADGRA3, AAR2, CNOT2, LRPPRC, UBR1, GFPT1, DENND1A, MED13L, FTO, ICE1, RCL1, SNX14, SMTN, TMEM65, ZFYVE1, ATP6V1A, EXOC7, TIMM44, GLCCI1, CCNY, ETV6, MARK3, CRY1, NCBP3, UBE2R2, PLEKHA7, PRR11, STK4, LITAF, TNS3, TM9SF4, SNRNP70, SCYL2, KPNB1, MYOF, XPR1, YPEL2, EP400, SIN3A, NDUFS1, LPP, PCNX2, AK2, CPT1C, CMIP, CCDC150, EXOSC9, DNAJA3, ANXA7, PTBP3, EHD2, DOCK11, SHROOM3, NHS, WDR74, NTAQ1, FUBP1, REPS2, AGAP3, PITRM1, GLE1, ARNT2, HERPUD2, DERL1, SNRNP40, CHEK2, KDM4C, GTF3C2, UBE2D3, MGRN1, IQSEC1, THADA, AP1M2, ATP6V0D1, UTP14A, PGLS, MKNK1, C6orf136, CDC25A, SLC19A2, LIG3, CXCL12, RNF13, HTT, RAD18, SLC12A9, AOPEP, WIPI1, PTBP1, DNMT3B, UBE2Z, GLG1, STOX2, P4HB, MBD5, PPP3CA, LARP4B, DGCR2, MED24, RPUSD2, GLI3, PTPN14, SH3D19, CSE1L, C1orf198, CSTPP1, SCAMP1, RNF213, ARMH3, ZNF707, USP25, SLC20A2, BRF1, LARGE1, CTTN, EVPL, ERCC2, POLH, DCTN4, ATP2A1, TAX1BP1, CAMSAP2, MEIS3, HAUS1, KLHL24, MTHFD2L, PRRC2B, OGFOD1, CC2D1A, SELENOI, ZYG11A, CDC27, CEP76, WDFY3, SLC3A2, DPP8, CDR2, NCKAP1, ZNF827, NUCB1, NFATC3, TMPO, TNPO2, DENND5A, C21orf58, UBAP2L, ADAM9, AAK1, PHKB, SCARB1, DCP2, ACP6, CANX, ERBIN, RLF, RPTOR, SLC35A3, LRP5, SHROOM2, RASA2, ABHD12, NIPAL3, RUNX1, KANSL2, CYSTM1, MCM10, USP31, TAF6L, PSEN1, SLC38A10, CES2, NSD2, JADE2, ATF1, TUBD1, DOP1B, PRDM15, CDK14, SEC23B, BANP, TRIM14, DOCK8, ZMIZ1, GLS, XPO6, KIF24, ZNF367, GALNT10, PROSER3, UBE3C, PDS5A, RSBN1L, DNAI4, ASTN2, C19orf47, DNAJC16, NUP155, TEX264, MOV10, ZDHHC14, RHBDF1, QSER1, TOP6BL, MTRF1, NPHP4, CRLS1, SLC25A43, GOT2, NAT10, RBPMS, RFC2, CABIN1, FERRY3, WWC1, CLASP1, CATSPERE, LMF1, CBFA2T2, EPB41L5, RARS1, RICTOR, MAP4K5, PLTP, CUX1, CAPN2, FXR1, STARD10, DDX55, SGPL1, PCNX1, TAOK1, KIAA1191, ESYT2, GMDS, TFRC, HMG20A, CREBBP, POLD1, PRPSAP2, PRKCSH, CPEB3, RNF10, PUM1, ANO10, KIF2A, TET2, GPD2, SAMD11, DENND1B, CEP72, KEAP1, ICMT, RBL2, AXIN1, WBP1L, GPATCH2L, TXNDC16, CPT1A, CDH1, PLEKHA2, PTEN, SETD3, GALK2, SHANK2, RAC1, IL4R, RECQL4, MRPS35, GRAMD1A, CLSPN, TBC1D5, POLA2, IARS1, VPS13B, BIRC6, RC3H2, TGFB1, KPNA3, PDCD10, BZW2, SNRPB, USP32, MAPK1, LDLR, EMSY, MBNL3, CRIM1, GMIP, ZCCHC14, BARD1, PTPN13, SMAD3, CARM1, METTL2A, ZNF362, ZCCHC7, SRBD1, DPH7, INO80C, GBF1, SPIRE1, KANSL1L, C6orf89, YTHDF1, PLEKHM1, MICU2, SPTBN1, ARIH1, SFSWAP, DYM, MAPDA, R3HDM2, SEC24C, GTF3C5, GRB10, SLC45A4, CCNT2, POC1B, LAMP1, CAPRIN1, NDE1, ACOT7, MTUS1, DHX33, SHTN1, SPG21, ICA1, DHDDS, CENPU, PPP2R3B, TRUB2, CCNB1, RIPK1, DDX49, CTDSPL2, TCF3, RAB11FIP1, RHPN2, SLC2A13, CBFA2T3, FLNB, RYK, FLCN, AGO3, TEAD1, VPS13D, GOLM2, GCLM, SLC15A4, AEBP2, INTU, PSMD3, NDRG3, ZNF142, ZZEF1, SLC39A9, DNAJB12, FMN1, CRKL, ORC3, FAM193A, ATE1, PHF12, XXYLT1, INTS2, MGLL, CERT1, TOP3A, SEMA3F, LIMK2, PPP6R3, ZNF407, HIP1, STX6, GGT7, TLK2, GID8, POLA1, GTPBP10, SERINC2, TMEM209, NSD1, DNAAF9, VTA1, XPO1, TSTD2, VPS8, COPS7A, USP1, RAD23A, CCZ1, CLN6, TTLL5, BCAS3, CBLC, MPPED2, RGS10, ADAMTS19, GPHN, TALDO1, YLPM1, KIF23, CAPZA1, PDPR, MTF2, PABPC1, FOCAD, SEC22A, EPC1, RNF130, ZNF3, CENPN, ARMC8, MID2, RBM27, SEC24D, ZC3H18, PSD3, TOLLIP, RPA1, UBE2J2, SFMBT2, ST3GAL1, LSM14B, FBXL18, AKR1A1, CAMTA1, MCCC1, ABL2, MCM3, TTC13, AHCYL2, MTA1, INPP5A, CARMIL1, TULP3, FBXL20, SLC7A2, RBFOX2, TMEM39B, PAK1IP1, RNF38, TUSC3, NEK4, KIAA1958, USP43, HADHB, ELF2, KAT6B, GPR107, PIAS1, FBXO31, THSD4, FOXJ2, SHF, FGGY, TBC1D12, QTGAL, STYXL1, MRPL30, ECHDC3, DENND3, GRHPR, ATG4B, RER1, EEF1AKMT1, UQCC1, STK24, ARHGAP21, INTS3, FANCA, RNF220, DIS3L2, LPXN, PRDM6, PUS7, MGAT5, EZH1, SPPL3, TMEM106B, EPHB4, COG5, ZMYND8, GIGYF2, MAPK9, TTLL11, DTNB, UNK, IST1, NFIA, ORC1, UBE4B, STAU2, SEC31A, PPP6R1, DAZAP1, ODR4, SULT2B1, NPRL3, CTNNBIP1, DHX9, LRBA, TTC39C, IPO11, PTBP2, ATRN, HECW2, PTPDC1, ULK4, BRWD3, WDR25, ZRANB2, RSF1, ESCO1, PITPNB, NFKB1, CTBP1, ATXN7L1, TRIO, SLC30A6, TSC22D4, AFF1, ZNF608, BAZ2A, POLR3E, CDK4, SH3GLB1, TYW1, ERC1, WAC, AMBRA1, EIPR1, RAB7A, PTGR2, GANAB, NAB1, NCOR2, PASK, VWA8, KATNIP, CDC73, ASPHD1, PIAS3, RABGAP1, DPY19L3, FOXJ3, ANKRD13C, ZNF277, SEMA5A, ARHGEF10, MRRF, PIP4K2A, MRE11, WDR62, RAD23B, KLHL21, NQO1, PPFIA3, EDRF1, HELZ, UHRF1, UXS1, ABCC4, VKORC1, COP1, LCOR, ASH1L, CS, NR2C2, ZNF81, PLEKHB2, ARHGEF26, PPP1R13B, TP53, TEX2, TSG101, SEMA3C, RRP12, EIF4G1, SYMPK, ATP5F1C, GPI, ECPAS, TANC1, CHD1L, VPS37A, CEP95, CLK1, DIP2C, CRYZL1, SSR4, MRTFB, TMEM116, ITPKC, ARFIP1, ANAPC1, CTBP2, ARHGAP12, EXTL3, CGAS, DHRS3, FHIP2A, APAF1, GNE, MCMBP, ARID1B, TBCD, MYO1C, MAPKAPK3, PFKFB4, APPL2, REPS1, IPMK, DDX42, KIAA0319L, EIF3B, ABCB9, HOOK2, CDC42, TLE1, RBL1, RBM19, SLC71A2, RAVER2, RNPEP, NRF1, AACS, P2RX4, VAC14, IL15RA, GRHL2, GCFC2, UBXN4, FANCI, MAGI1, DCAF7, PREX1, PPP4R1, PRMT5, RTN4, NARF, NFATC2, SOAT1, MED16, MAST4, STAU1, PRKAB1, EEFSEC, ZNF398, FAM177A1, ANKRD17, TBC1D13, EHMT1, RUSC2, VIRMA, INPP4B, ROCK1, PPP2R5E, ZNF236, FARS2, TAOK3, CNOT10, CCM2, PRPF6, USP13, ACTR10, PHACTR2, TAF12, FRYL, AIMP2, UBE2K, HEATR5A, DTWD2, MARVELD2, PPARG, MCCC2, TRIM37, ATG2B, CFAP251, YY1AP1, SOCS7
Column: 41467_2022_30183_MOESM9_ESM.xlsx-Supplementary_Figure_1b-Unnamed_3

Genes (54): NEIL3, GARNL3, EXOSC1, MYBL2, RERE, NFATC3, IKBKB, CAMSAP1, LRCH3, SEPTIN9, BMPR2, CUX1, MYH11, ASAP1, SEC24B, CSNK1G3, MAP3K1, PIP5K1C, HIPK3, ESR1, MASTL, ERBB2, GRHPR, CNOT6, R3HDM1, MAPK1, ARHGAP12, HUWE1, GSE1, TERF2, ZMYM4, CREBBP, PROSER3, TMEM184B, GLIS2, PAIP2, GCN1, CCDC134, CBFA2T2, PSD3, METTL3, UGP2, IFT46, DHX34, ATXN2, NMRAL1, ATAD2, ZKSCAN1, TMEM138, POLR2A, ANKRD17, CHD7, MATR3, PTPRA
Column: 41467_2022_30183_MOESM4_ESM.xlsx-Summary-Symbol
Caption: RPAD sequencing protocol that enriches for circRNAs26 on nuclear and cytoplasmic fractions (Supplementary Fig. **1**)  Supplementary Data 1

Paper: PMC9072321
